Source: Rummagene, which extracts columns of genes from supplementary tables. Genes are given as human symbols even where the study used another organism, and not in the table's order.

Genes (14): P2RY4, P2RY12, P2RY8, P2RX5, P2RX6, P2RY10, P2RX4, P2RY11, P2RY2, P2RY1, P2RY6, P2RY13, P2RY14, P2RX7
Column: mmc2.pdf-7-Gene_ID; mmc2.pdf-7-Gene; mmc4.xlsx-Fig1g-e-Unnamed_1; mmc4.xlsx-Fig1g-e-Unnamed_2

Genes (7): CXCL11, CCL5, CXCL12, C5, CD40LG, MIP, CXCL10
Column: mmc2.pdf-10-IFN-g

Paper: PMC10896738
